Paper: PMC10813088
Gene lists read by software from the paper's tables and supplementary files (Rummagene). Names were converted to human gene symbols, whatever the organism studied; row order is not kept.

Column: bioengineering-11-00052.nxml-Table_1-Genes
Genes (12): ACO2, AFG3L2, FXN, MFN2, NDUFS1, NDUFS2, NR2F1, OPA1, OPA3, SSBP1, TIMM8A, WFS1
